Paper: PMC3103704
Gene lists read by software from the paper's tables and supplementary files (Rummagene). Names were converted to human gene symbols, whatever the organism studied; row order is not kept.

Column: v1.xml-Table_1-Genea
Genes (8): ADAM10, ADAM12, ADAM18, ADAM19, ADAM28, ADAM29, ADAM33, ADAM7
